Source: Rummagene, which extracts columns of genes from supplementary tables. Genes are given as human symbols even where the study used another organism, and not in the table's order.

Genes (42): ADCY5, ANPEP, ARAP1, BTBD9, C2CD4B, CDC123, CDKAL1, DGKB, FTO, GIPR, GLIS3, HHEX, HNF1A, HNF1B, HNF4A, IGF2BP2, JAZF1, KCNJ11, KCNQ1, KIF6, KLF14, MAEA, MNT, MTNR1B, NDUFAF6, PEPD, PPARG, PRICKLE2, PTPRD, RBMS1, SPRY2, SRGN, ST6GAL1, SUGP1, TCF7L2, THADA, UBE2E2, VPS33B, YKT6, ZFAND6, ZMIZ1, ZNF800
Column: DOM-21-2267-s001.docx-0-
Caption: and SU cohorts had a total‐GRS of 59 SNPs, albeit with different compositions (Table **S1**)  Table S1. Type II diabetes associated SNPs and loci for GRS – categorized for insulin sensitivity and β‐cells Table S2. Univariate associations with HbA1c at 6 months of treatment Table S3. Multivariate linear regression models for HbA1c at 6 months of metformin treatment, stratified by last metformin dose (adjusted for baseline HbA1c)  Click here for additional data file

Paper: PMC6772120
